Paper: PMC12185299
Source: Rummagene, which extracts columns of genes from supplementary tables. Genes are given as human symbols even where the study used another organism, and not in the table's order.

Column: fvets-12-1564592.nxml-Table_3-Gene
Genes (7): GDF6 IHH IL7 MYH11 MYL3 SLC46A1 WNT4
